Paper: PMC12901406
Gene lists read by software from the paper's tables and supplementary files (Rummagene). Names were converted to human gene symbols, whatever the organism studied; row order is not kept.

Column: Table1.xlsx-Foglio1-Unnamed_0
Genes (573): ABCB1 ABCF1 ABL1 ADA AHR AICDA AIRE ALAS1 APP ARG1 ARG2 ARHGDIB ATG10 ATG12 ATG16L1 ATG5 ATG7 ATM B2M B3GAT1 BATF BATF3 BAX BCAP31 BCL10 BCL2 BCL2L11 BCL3 BCL6 BID BLNK BST1 BST2 BTK BTLA C1QA C1QB C1QBP C1R C1S C2 C3 C4BPA C5 C6 C7 C8A C8B C8G C9 CAMP CARD9 CASP1 CASP10 CASP2 CASP3 CASP8 CCL11 CCL13 CCL15 CCL16 CCL18 CCL19 CCL2 CCL20 CCL22 CCL23 CCL24 CCL26 CCL3 CCL4 CCL5 CCL7 CCL8 CCND3 CCR1 CCR10 CCR2 CCR5 CCR6 CCR7 CCR8 CCRL2 CD14 CD160 CD163 CD164 CD19 CD1A CD1D CD2 CD209 CD22 CD24 CD244 CD247 CD27 CD274 CD276 CD28 CD34 CD36 CD3D CD3E CD4 CD40 CD40LG CD44 CD46 CD48 CD5 CD53 CD55 CD58 CD59 CD6 CD7 CD70 CD74 CD79A CD79B CD80 CD81 CD82 CD83 CD86 CD8A CD8B CD9 CD96 CD99 CDH5 CDKN1A CEACAM1 CEACAM6 CEACAM8 CEBPB CFB CFD CFH CFI CFP CHUK CIITA CISH CLEC4A CLEC4E CLEC5A CLEC6A CLEC7A CLU CMKLR1 CR1 CR2 CRADD CSF1 CSF1R CSF2 CSF2RB CSF3R CTNNB1 CTSC CTSG CTSS CUL9 CX3CL1 CX3CR1 CXCL1 CXCL10 CXCL11 CXCL12 CXCL13 CXCL2 CXCL8 CXCL9 CXCR1 CXCR2 CXCR3 CXCR4 CXCR6 CYBB DEFB1 DEFB103A DEFB103B DEFB4A DPP4 DUSP4 EBI3 EDNRB EEF1G EGR1 EGR2 ELP1 ENTPD1 EOMES ETS1 FADD FAS FCAR FCER1A FCER1G FCGR2A FCGR2B FCGRT FKBP5 FN1 FOXP3 FYN G6PD GAPDH GATA3 GBP1 GBP5 GFI1 GNLY GP1BB GPI GPR183 GUSB GZMA GZMB GZMK HAMP HAVCR2 HFE HLA-A HLA-B HLA-C HLA-DMA HLA-DMB HLA-DOB HLA-DPA1 HLA-DPB1 HLA-DQA1 HLA-DQB1 HLA-DRA HLA-DRB1 HLA-DRB3 HPRT1 HRAS ICAM1 ICAM2 ICAM3 ICAM4 ICAM5 ICOS ICOSLG IDO1 IFI16 IFI35 IFIH1 IFIT2 IFITM1 IFNA2 IFNAR1 IFNAR2 IFNB1 IFNG IFNGR1 IFNL1 IFNL2 IGF2R IKBKB IKBKE IKBKG IKZF1 IKZF2 IKZF3 IL10 IL10RA IL11RA IL12A IL12B IL12RB1 IL13 IL13RA1 IL15 IL16 IL17A IL17B IL17F IL18 IL18R1 IL18RAP IL19 IL1A IL1B IL1R1 IL1R2 IL1RAP IL1RN IL2 IL20 IL21 IL21R IL22 IL22RA2 IL23A IL23R IL26 IL27 IL2RA IL2RB IL2RG IL3 IL32 IL33R IL36R IL4 IL4R IL5 IL6 IL6R IL6ST IL7 IL7R IL9 ILF3 IRAK1 IRAK2 IRAK3 IRAK4 IRF1 IRF3 IRF4 IRF5 IRF7 IRF8 IRGM ITGA2B ITGA4 ITGA5 ITGA6 ITGAE ITGAL ITGAM ITGAX ITGB1 ITGB2 ITLN1 ITLN2 JAK1 JAK2 JAK3 KCNJ2 KIR3DL1 KIR3DL2 KIR3DL3 KIT KLRB1 KLRC1 KLRC2 KLRC3 KLRC4 KLRD1 KLRF1 KLRF2 KLRG1 KLRG2 KLRK1 LAG3 LAIR1 LAMP3 LCK LCP2 LEF1 LGALS3 LIF LILRA1 LILRA2 LILRA3 LILRA4 LILRA5 LILRA6 LILRB1 LILRB2 LILRB3 LILRB4 LILRB5 LITAF LTA LTB4R LTB4R2 LTBR LTF LY96 MAF MALT1 MAP4K1 MAP4K2 MAP4K4 MAPK1 MAPK11 MAPK14 MAPKAPK2 MARCO MASP1 MASP2 MBL2 MBP MCL1 MIF MME MR1 MRC1 MS4A1 MSR1 MUC1 MX1 MYD88 NCAM1 NCF4 NCR1 NFATC1 NFATC2 NFATC3 NFIL3 NFKB1 NFKB2 NFKBIA NFKBIZ NLRP3 NOD1 NOD2 NOS2 NOTCH1 NOTCH2 NT5E OAZ1 PAX5 PDCD1 PDCD1LG2 PDCD2 PDGFB PDGFRB PECAM1 PIGR PLA2G2A PLA2G2E PLAAT4 PLAU PLAUR PML POLR1B POLR1G POLR2A POU2F2 PPARG PPBP PPIA PRDM1 PRF1 PRKCD PSMB10 PSMB5 PSMB7 PSMB8 PSMB9 PSMC2 PSMD7 PTAFR PTGER4 PTGS2 PTK2 PTPN2 PTPN22 PTPN6 PYCARD RAF1 RAG1 RAG2 RELA RELB RORC RPL19 RTRAF RUNX1 S100A8 S100A9 S1PR1 SDHA SELE SELL SELPLG SERPING1 SH2D1A SIGIRR SKI SLAMF1 SLAMF6 SLAMF7 SLC2A1 SMAD3 SMAD5 SOCS1 SOCS3 SPP1 SRC STAT1 STAT2 STAT3 STAT4 STAT5A STAT5B STAT6 STING1 SYK TAGAP TAL1 TAP1 TAP2 TAPBP TBK1 TBP TBX21 TCF4 TCF7 TFRC TGFB1 TGFBI TGFBR1 TGFBR2 THY1 TICAM1 TIGIT TIRAP TLR1 TLR2 TLR3 TLR4 TLR5 TLR7 TLR8 TLR9 TNF TNFAIP3 TNFAIP6 TNFRSF10C TNFRSF11A TNFRSF13B TNFRSF13C TNFRSF14 TNFRSF17 TNFRSF1B TNFRSF4 TNFRSF8 TNFRSF9 TNFSF10 TNFSF11 TNFSF12 TNFSF13B TNFSF15 TNFSF4 TNFSF8 TOLLIP TP53 TRAF1 TRAF2 TRAF3 TRAF4 TRAF5 TRAF6 TUBB TYK2 UBE2L3 VCAM1 VTN XBP1 XCL1 XCR1 ZAP70 ZBTB16 ZEB1

Column: Table2.xlsx-HM_group_df-Unnamed_0
Genes (568): ABCB1 ABCF1 ABL1 ADA AHR AICDA AIRE ALAS1 APP ARG1 ARG2 ARHGDIB ATG10 ATG12 ATG16L1 ATG5 ATG7 ATM B2M B3GAT1 BATF BATF3 BAX BCAP31 BCL10 BCL2 BCL2L11 BCL3 BCL6 BID BLNK BST1 BST2 BTK BTLA C1QA C1QB C1QBP C1R C1S C2 C3 C4BPA C5 C6 C7 C8A C9 CAMP CARD9 CASP1 CASP10 CASP2 CASP3 CASP8 CCL11 CCL13 CCL15 CCL16 CCL18 CCL19 CCL2 CCL20 CCL22 CCL23 CCL24 CCL3 CCL4 CCL5 CCL7 CCL8 CCND3 CCR1 CCR10 CCR2 CCR5 CCR6 CCR7 CCR8 CCRL2 CD14 CD160 CD163 CD164 CD19 CD1A CD1D CD2 CD209 CD22 CD24 CD244 CD247 CD27 CD274 CD276 CD28 CD36 CD3D CD3E CD4 CD40 CD40LG CD44 CD46 CD48 CD5 CD53 CD55 CD58 CD59 CD6 CD7 CD70 CD74 CD79A CD79B CD80 CD81 CD82 CD83 CD86 CD8A CD8B CD9 CD96 CD99 CDH5 CDKN1A CEACAM1 CEACAM6 CEACAM8 CEBPB CFB CFD CFH CFI CFP CHUK CIITA CISH CLEC4A CLEC4E CLEC5A CLEC6A CLEC7A CLU CMKLR1 CR1 CR2 CRADD CSF1 CSF1R CSF2 CSF2RB CSF3R CTNNB1 CTSC CTSG CTSS CUL9 CX3CL1 CX3CR1 CXCL1 CXCL10 CXCL11 CXCL12 CXCL13 CXCL2 CXCL8 CXCL9 CXCR1 CXCR2 CXCR3 CXCR4 CXCR6 CYBB DEFB1 DEFB103A DEFB103B DEFB4A DPP4 DUSP4 EBI3 EDNRB EEF1G EGR1 EGR2 ELP1 ENTPD1 EOMES ETS1 FADD FAS FCAR FCER1A FCER1G FCGR2A FCGR2B FCGRT FKBP5 FN1 FOXP3 FYN G6PD GAPDH GATA3 GBP1 GBP5 GFI1 GNLY GP1BB GPI GPR183 GUSB GZMA GZMB GZMK HAMP HAVCR2 HFE HLA-A HLA-B HLA-C HLA-DMA HLA-DMB HLA-DOB HLA-DPA1 HLA-DPB1 HLA-DQA1 HLA-DQB1 HLA-DRA HLA-DRB1 HLA-DRB3 HPRT1 HRAS ICAM1 ICAM2 ICAM3 ICAM4 ICAM5 ICOS ICOSLG IDO1 IFI16 IFI35 IFIH1 IFIT2 IFITM1 IFNA2 IFNAR1 IFNAR2 IFNB1 IFNG IFNGR1 IFNL1 IFNL2 IGF2R IKBKB IKBKE IKBKG IKZF1 IKZF2 IKZF3 IL10 IL10RA IL11RA IL12A IL12B IL12RB1 IL13 IL13RA1 IL15 IL16 IL17A IL17F IL18 IL18R1 IL18RAP IL19 IL1A IL1B IL1R1 IL1R2 IL1RAP IL1RN IL2 IL20 IL21 IL21R IL22 IL22RA2 IL23A IL23R IL26 IL27 IL2RA IL2RB IL2RG IL3 IL32 IL33R IL36R IL4 IL4R IL5 IL6 IL6R IL6ST IL7 IL7R IL9 ILF3 IRAK1 IRAK2 IRAK3 IRAK4 IRF1 IRF3 IRF4 IRF5 IRF7 IRF8 IRGM ITGA2B ITGA4 ITGA5 ITGA6 ITGAE ITGAL ITGAM ITGAX ITGB1 ITGB2 ITLN1 ITLN2 JAK1 JAK2 JAK3 KCNJ2 KIR3DL1 KIR3DL2 KIR3DL3 KIT KLRB1 KLRC1 KLRC2 KLRC3 KLRC4 KLRD1 KLRF1 KLRF2 KLRG1 KLRG2 KLRK1 LAG3 LAIR1 LAMP3 LCK LCP2 LEF1 LGALS3 LIF LILRA1 LILRA2 LILRA3 LILRA4 LILRA5 LILRA6 LILRB1 LILRB2 LILRB3 LILRB4 LILRB5 LITAF LTA LTB4R LTB4R2 LTBR LTF LY96 MAF MALT1 MAP4K1 MAP4K2 MAP4K4 MAPK1 MAPK11 MAPK14 MAPKAPK2 MARCO MASP1 MASP2 MBL2 MBP MCL1 MIF MME MR1 MRC1 MS4A1 MSR1 MUC1 MX1 MYD88 NCAM1 NCF4 NCR1 NFATC1 NFATC2 NFATC3 NFIL3 NFKB1 NFKB2 NFKBIA NFKBIZ NLRP3 NOD1 NOD2 NOS2 NOTCH1 NOTCH2 NT5E OAZ1 PAX5 PDCD1 PDCD1LG2 PDCD2 PDGFB PDGFRB PECAM1 PIGR PLA2G2A PLA2G2E PLAAT4 PLAU PLAUR PML POLR1B POLR1G POLR2A POU2F2 PPARG PPBP PPIA PRDM1 PRF1 PRKCD PSMB10 PSMB5 PSMB7 PSMB8 PSMB9 PSMC2 PSMD7 PTAFR PTGER4 PTGS2 PTK2 PTPN2 PTPN22 PTPN6 PYCARD RAF1 RAG1 RAG2 RELA RELB RORC RPL19 RTRAF RUNX1 S100A8 S100A9 S1PR1 SDHA SELE SELL SELPLG SERPING1 SH2D1A SIGIRR SKI SLAMF1 SLAMF6 SLAMF7 SLC2A1 SMAD3 SMAD5 SOCS1 SOCS3 SPP1 SRC STAT1 STAT2 STAT3 STAT4 STAT5A STAT5B STAT6 STING1 SYK TAGAP TAL1 TAP1 TAP2 TAPBP TBK1 TBP TBX21 TCF4 TCF7 TFRC TGFB1 TGFBI TGFBR1 TGFBR2 THY1 TICAM1 TIGIT TIRAP TLR1 TLR2 TLR3 TLR4 TLR5 TLR7 TLR8 TLR9 TNF TNFAIP3 TNFAIP6 TNFRSF10C TNFRSF11A TNFRSF13B TNFRSF13C TNFRSF14 TNFRSF17 TNFRSF1B TNFRSF4 TNFRSF8 TNFRSF9 TNFSF10 TNFSF11 TNFSF12 TNFSF13B TNFSF15 TNFSF4 TNFSF8 TOLLIP TP53 TRAF1 TRAF2 TRAF3 TRAF4 TRAF5 TRAF6 TUBB TYK2 UBE2L3 VCAM1 VTN XBP1 XCL1 XCR1 ZAP70 ZBTB16 ZEB1
